Paper: PMC12753088
Gene lists read by software from the paper's tables and supplementary files (Rummagene). Names were converted to human gene symbols, whatever the organism studied; row order is not kept.

Column: pgen.1011967.s001.xlsx-Table_A-gene
Genes (31): A1CF, ABCG2, ATXN2, BAZ1B, BCAS3, CARMIL1, GCKR, HLF, HNF4G, IGF1R, INHBB, INHBC, MAF, NFAT5, NRXN2, ORC4, OVOL1, PDZK1, PRKAG2, QRICH2, RREB1, SFMBT1, SLC16A9, SLC17A1, SLC22A11, SLC2A9, STC1, TMEM171, TRIM46, UBE2Q2, VEGFA
